Paper: PMC8746747 (part 6 of 6)
Gene lists read by software from the paper's tables and supplementary files (Rummagene). Names were converted to human gene symbols, whatever the organism studied; row order is not kept.

Column: pone.0261242.s010.xlsx-pbmc_CD8_T-Unnamed_0
Genes (244): ACTG1 ADAM19 ADAR ADGRG1 AHNAK AHSA1 AKNA ARL4C ARPC1B ARPC2 ATP5F1A ATP5F1B ATP5F1E B2M BCAS4 BIN2 BUB1 CACYBP CALR CALU CANX CBX5 CCNA2 CCND2 CCR2 CCT2 CCT3 CCT5 CCT8 CD247 CD38 CD52 CD8A CFL1 CHORDC1 CIRBP CLPTM1L CLTC COPB2 COTL1 CRELD2 CYBA DDX21 DEK DNAJA1 DNAJB11 EFHD2 EIF1 EIF2AK2 EIF4B EIF4G1 ELL2 ENO1 EPB41 EPSTI1 ETF1 ETS1 FCGR3A FGFBP2 FNBP1 FUBP1 GIMAP7 GNL3 GNLY GPRIN3 GSPT1 GZMA GZMB H1-2 H1-3 H2AC13 H4C3 HBB HDLBP HERC5 HLA-A HLA-B HLA-C HLA-E HLA-F HMGA1 HNRNPUL1 HSP90AA1 HSP90AB1 HSP90B1 HSPA4 HSPA5 HSPA8 HSPD1 HSPH1 HYOU1 IFI27 IFI44 IFI44L IFI6 IFIH1 IFIT1 IFIT3 IKZF2 IL32 IPO7 IRF4 ISG15 ISG20 ITGA4 ITGAM ITGB2 ITM2C JAK1 JCHAIN LAG3 LARP1 LCK LDHA LDHB LGALS1 LIG1 LITAF LMAN1 MACF1 MAN1A1 MANF MCM6 MLEC MLLT6 MT-ATP6 MT-ATP8 MT-CO1 MT-CO2 MT-CO3 MT-CYB MT-ND4 MT-ND5 MT-ND6 MTDH MX1 MX2 MYBL2 MYDGF MYH9 MYO1F MYOM2 MZB1 NAA15 NHERF1 NME1 NOLC1 NOP56 OAS1 OAS2 OAS3 PAICS PARP14 PARP9 PDIA4 PDIA6 PIM2 POU2AF1 PPIA PPP1R12A PRDM1 RAD21 RBM3 RIPOR2 RPL13A RPL14 RPL18 RPL3 RPL6 RPL7 RPL7A RPL8 RPL9 RPLP0 RPS11 RPS14 RPS18 RPS2 RPS3 RPS3A RPS4X RPS5 RPS6 RPSA RPSA2 RRBP1 RRM2 RSAD2 RUNX3 S100A8 S100A9 S100B S1PR5 SAMD9L SEC11C SEC61A1 SEL1L SEL1L3 SEPTIN9 SET SLAMF7 SLC25A6 SLC44A2 SMC2 SND1 SORL1 SP100 SPCS3 SPOCK2 SPON2 SSR1 SSR3 STAT1 STAT3 STIP1 STMN1 STT3B SYNE1 SYNE2 TAP1 TCP1 TENT5C TKT TMSB4X TOP1 TPI1 TRAM1 TRAM2 TUBA1A TXNIP TYROBP UBE2J1 UCP2 UQCRC1 UTRN VCAN WARS1 XAF1 XBP1 XRN1 YWHAE ZAP70 ZEB2 ZFP36L2

Column: pone.0261242.s010.xlsx-pbmc_Int_MoMa-Unnamed_0
Genes (186): ACTB ACTG1 ADAR ANXA1 ANXA2 APLP2 ARID5B ARPC5 BTG1 CALR CANX CAP1 CCDC88C CCNL1 CCR2 CD14 CD36 CDC42EP3 CHD3 CIRBP CKAP4 CLU CTSB CTSD CTSS CYBB CYP1B1 DDX17 DTX3L DYSF EEF2 EIF2AK2 ENO1 EPSTI1 EVL FCGR3A FCN1 FGL2 FOXP1 FPR1 FTL GAPDH GIMAP7 GNS GOLGA8A GOLGA8B GPX1 GRN H3-3B H4C3 HBB HLA-F HSP90AA1 HSP90B1 HSPA5 IFI16 IFI27 IFI44 IFI44L IFI6 IFIT3 IFITM3 IL6ST IL7R IQGAP1 ISG15 ITGB2 JCHAIN KCTD12 KMT2A LAP3 LCP1 LDHA LDHB LGALS1 LTB LUC7L3 LYZ MACROH2A1 MKI67 MNDA MPEG1 MT-ATP6 MT-ATP8 MT-CO1 MT-CO2 MT-CO3 MT-CYB MT-ND1 MT-ND2 MT-ND3 MT-ND4 MT-ND5 MT-ND6 MX1 MX2 MYL6 MYLIP NAP1L1 NCF2 NFKBIA NKTR NOP53 OAS2 OAS3 PARP9 PDIA4 PDIA6 PGD PIK3AP1 PIK3IP1 PIM1 PKM PLAC8 PLBD1 PLEK PNISR PRF1 PSAP RACK1 RASGRP2 RHOA RNASE2 RNF213 RPL11 RPL13 RPL13A RPL18 RPL19 RPL22 RPL3 RPL31 RPL34 RPL4 RPL5 RPL7 RPLP2 RPS14 RPS2 RPS20 RPS23 RPS27A RPS3 RPS3A RPS4X RPS5 RPS6 RPS9 RSAD2 RSRP1 S100A12 S100A4 S100A6 S100A8 S100A9 SAMHD1 SELL SERPINA1 SERPINB1 SLC2A3 SLFN5 SOCS3 SORL1 SRGN SRRM2 SRSF5 TALDO1 TCF7 TKT TMC8 TNFAIP3 TPM3 TPT1 TSC22D3 TSPO TTN TXNIP TYMP TYROBP UBE2J1 VCAN VIM XAF1 XBP1 YWHAZ ZFP36L2

Column: pone.0261242.s010.xlsx-pbmc_Plasmacytoid_Dendritic-Unnamed_0
Genes (423): ACAP2 ACTG1 ADA2 ADAR ADI1 AFTPH AHCY AHNAK ALCAM ALOX5AP ANTXR2 ANXA11 AP1S2 AP2B1 ARHGAP45 ARL4C ARPC1B ASB8 ATOSA ATP2B4 ATP5PB ATP8B2 B2M BCAS4 BCL11A BDP1 BICD2 BIRC6 BNIP2 BRI3 BRK1 BSG BST2 BTK C12orf75 CACYBP CALR CAP1 CBFA2T3 CCAR1 CCDC50 CCDC69 CCNI CCNL1 CD38 CD4 CD74 CDC37 CDC42SE2 CDC50A CDC5L CDK2AP2 CERT1 CIRBP CLEC4C CLIC3 CLK1 CLTC CMTM3 CMTR1 CNTRL COMMD6 COPB2 COPZ1 COX4I1 CREB3L2 CREBRF CRIP1 CSF2RB CST3 CUEDC1 CXCR4 CXXC5 CYBA CYBB CYC1 CYFIP2 DAB2 DCTN1 DDI2 DDX46 DDX6 DERL3 DNAJC7 DNASE1L3 DNTTIP1 DPP7 DR1 DTX3L DUSP5 DYNLL1 EDF1 EEF1B2 EID1 EIF1 EIF2AK2 EIF3H ENPP2 ENY2 EP300 EPSTI1 ERP29 ETS1 ETV6 FAU FBH1 FBXO6 FBXW5 FCER1G FCGRT FGL2 FKBP15 FLOT1 GBF1 GGNBP2 GLIPR1 GLUL GNAI2 GNB1 GNL3 GOLGA8A GPR183 GRN GRSF1 GSN GTF2A1 GTF2I GUK1 GZMB H3-3B HDGF HERPUD1 HIVEP1 HLA-A HLA-B HLA-C HLA-DQA1 HLA-DQB1 HMBOX1 HMGN1 HNRNPD HP1BP3 HSH2D HSP90AB1 HSPA5 HSPA8 IFI16 IFI27 IFI44 IFI44L IFIT3 IFITM2 IL6ST IL7R INPP4A IQSEC1 IRF4 ISCU ISG15 ISG20 ITGB2 ITGB7 ITM2C ITPR2 IVD JCHAIN JUN KCTD12 KCTD19 KCTD5 KDELR2 KDM5A KLF9 KPNB1 KRT5 LAMP5 LARP1 LARP4B LARS1 LBR LCP1 LGMN LITAF LMNB2 LONP2 LRPPRC LTAP1 LYZ MACROH2A1 MAPKAPK2 MBP MCL1 MIS18BP1 MORF4L1 MS4A6A MT-ATP6 MT-ATP8 MT-CO1 MT-CO2 MT-CO3 MT-CYB MT-ND4 MT-ND5 MT-ND6 MTCH2 MX1 MX2 MXD4 MYCBP2 MYH9 MYL12B N4BP2L2 NADK NCF1 NCLN NCOR1 NFKBIA NIBAN3 NKTR NOL8 NOTCH2 NPC2 NRP1 NUFIP2 OAS2 OAZ1 PABPC1 PAK1 PAK2 PANK3 PAPOLA PARP14 PARP9 PARVB PAXX PCBP2 PCNT PDE4DIP PDIA6 PFDN5 PFKFB2 PHEX PICALM PIK3CD PIK3CG PIM1 PLAC8 PLAUR PLD4 PLXNB2 PMEPA1 PNISR POP5 PPHLN1 PPIG PPP1CB PPP1R14B PRKAR1A PRXL2A PSAP PSMB4 PSMB9 PSMC5 PSMD3 PSME3IP1 PTGDS PTGES3 PTP4A2 PTPRS PUM3 RAC2 RACK1 RAF1 RASSF2 RBBP6 RBM3 REST RFLNB RHOA RPA2 RPL10 RPL12 RPL15 RPL19 RPL23 RPL23A RPL3 RPL34 RPL37A RPL4 RPL5 RPL6 RPL7 RPL7A RPL9 RPLP0 RPLP2 RPS18 RPS2 RPS21 RPS27A RPS3 RPS3A RPS4X RPS5 RPS6 RPSA RPSA2 RSAD2 RSL1D1 RSRP1 RUFY4 RUNX1 RWDD1 S100A6 S100A8 S100A9 SAMD9L SAMHD1 SAP18 SBNO1 SCAF11 SCAMP5 SCN9A SCP2 SEC31A SEC61A1 SEC62 SELL SELPLG SEMA5A SEPTIN9 SERP1 SERPINB9 SERPINF1 SETBP1 SF3B1 SFT2D2 SH3KBP1 SHTN1 SKAP2 SLAMF7 SLC25A6 SLC38A10 SMDT1 SMIM14 SMIM15 SND1 SNRNP70 SNU13 SNX18 SNX3 SORL1 SOX4 SP100 SPIB SREBF2 SRP14 SRRM2 STAT1 STK4 SUB1 SYNCRIP TAGLN2 TAOK1 TAP1 TAPBP TBC1D4 TBCB TCF4 TCL1A TES TEX2 TFRC TGFBI TGOLN2 TLK1 TMEM109 TMSB4X TMX3 TNFAIP3 TNFAIP8 TNFSF10 TNKS2 TNPO1 TNRC6A TPM2 TPM4 TRAF3IP3 TRANK1 TRIM22 TRIP12 TRIR TSPAN13 TSPYL2 TYMP TYROBP UBE2E3 UBP1 UBR4 UBXN4 UCP2 UGGT1 UNC93B1 USO1 VAMP8 VAV1 VEGFB VEZF1 VIM VPS28 XAF1 XBP1 XPO1 YOD1 YPEL5 ZBTB10 ZC3H11A ZC3H13 ZFP36L2 ZFR ZKSCAN1 ZMIZ1

Column: pone.0261242.s010.xlsx-pbmc_Treg-Unnamed_0
Genes (193): ACTB ACTG1 ADAM19 ADAR ARHGAP45 ARID5B B2M B4GALT1 BCAS4 CALM1 CAP1 CCL5 CCM2 CCND2 CCNI CCNL2 CCR5 CD28 CD38 CD69 CD8A CRIP1 CTLA4 CX3CR1 DDX60 DTX3L EEF1A1 EEF1B2 EEF2 EIF1 EIF2AK2 EIF3C EIF3H EIF3L EIF4B EPSTI1 FCMR FNBP1 FUS GIMAP4 GOLGA8A GOLGA8B GPRIN3 GZMH HBB HERC5 HERC6 HLA-B HLA-C HLA-E HLA-F HSP90AA1 HSP90AB1 HSPA5 HSPH1 IFI16 IFI27 IFI44 IFI44L IFI6 IFIT1 IFIT3 IFITM2 IKZF3 IL6ST IQGAP1 ISG15 ITGB1 KIF2A KLF13 KLF6 KLRB1 LAG3 LDHB LTB LUC7L3 LY6E MBNL1 MCL1 MT-ATP6 MT-ATP8 MT-CO1 MT-CO2 MT-CO3 MT-CYB MT-ND1 MT-ND2 MT-ND3 MT-ND4 MT-ND5 MT-ND6 MX1 MX2 N4BP2L2 NLRP1 NOP53 OAS1 OAS2 OAS3 OGT PABPC1 PARP14 PARP9 PELI1 PIK3IP1 PIM1 PLEK PRDM1 PRKCB PSME1 RAC2 RACK1 RGS1 RNF213 RPL10 RPL10A RPL11 RPL13 RPL13A RPL15 RPL18 RPL18A RPL19 RPL23 RPL3 RPL31 RPL32 RPL34 RPL4 RPL5 RPL6 RPL7 RPL7A RPL8 RPL9 RPLP0 RPLP1 RPLP2 RPS11 RPS14 RPS15 RPS18 RPS2 RPS20 RPS23 RPS25 RPS27A RPS3 RPS3A RPS4X RPS5 RPS6 RPS8 RPS9 RPSA RPSA2 RSAD2 S100A4 S100A8 S100A9 SAMD9 SAMD9L SARAF SELL SEPTIN6 SH3BGRL3 SH3KBP1 SLC25A6 SLC2A3 SLFN5 SP100 SPTAN1 SRGN SRSF5 STAT1 TACC1 TENT5C TIGIT TMEM123 TMSB4X TNFRSF1B TPT1 TRIB1 TRIM22 TTN TXNIP UBA52 UBC UCP2 XAF1 XBP1 ZCCHC2 ZZEF1

Column: pone.0261242.s010.xlsx-pbmc_Myeloid_Dendritic-Unnamed_0
Genes (299): ACTG1 ADA2 ADAR ADD3 AHNAK ALDH2 ANXA1 AOAH AP1S2 APOBR AREG ARHGAP30 ARHGAP9 ARL4C ARL6IP5 ATF4 ATM ATP2B1 BIRC3 BRD2 C1orf162 CALM2 CALR CAMK1D CAPZA1 CBX5 CCNI CD1C CD1D CD4 CD74 CD83 CD86 CD93 CDKN1A CDKN2D CEBPD CFP CHD1 CLEC10A CLIC2 CNPY3 COTL1 CPNE1 CPVL CRIP1 CRTAP CST3 CTSS CUL1 CXCR4 DDX17 DDX5 DNAJC15 DTX3L DUSP1 EEF1A1 EEF1B2 EEF1D EEF2 EIF1 EIF2AK4 EIF3A EIF3C EIF3D EIF3H EIF3K EIF3L EIF4B EPSTI1 ERAP2 ERP29 EVI2B EXOC3 EZR FCER1A FCGRT FCN1 FOS FOSB GBP1 GRN GSN H3-3B HADHA HLA-DMA HLA-DMB HLA-DOA HLA-DPA1 HLA-DPB1 HLA-DQA1 HLA-DQA2 HLA-DQB1 HLA-DQB2 HLA-DRA HLA-DRB1 HLA-DRB5 HLA-F HMGN2 HP1BP3 HSP90AB1 HSPA5 ID2 IDS IER2 IFI16 IFI27 IFI44 IFI44L IFI6 IFIT3 IFITM2 IFITM3 IL10RA IRF1 IRF8 ISG15 ITGAX JAML JCHAIN JUN JUNB KCTD20 KLF10 KLF4 KLF6 KLF9 LAP3 LDHA LGALS2 LMNB1 LRRFIP1 LST1 LY6E LYST LYZ MAP3K8 MCL1 METTL9 MKI67 MLXIP MPEG1 MS4A1 MS4A6A MT-ATP6 MT-CO1 MT-CO2 MT-CO3 MT-ND4 MT-ND6 MX1 MX2 MYCBP2 NACA NAGA NAGK NAIP NAP1L1 NFKB1 NIBAN1 NOP53 NR4A2 OAS2 OAS3 OGA OGFRL1 OTOF PABPC1 PARP9 PDIA4 PEA15 PHF21A PHIP PIM1 PLAC8 PNISR PNRC1 PPA1 PRMT2 PSAP PSMB9 PSME2 PTGER4 PTP4A2 PTPN18 PTPRC RAB11FIP1 RAB31 RACK1 RALB RAP1A RASSF4 RBM3 RBM39 RGS2 RIN3 RNASE2 RNASE6 RNF213 RPL10 RPL10A RPL11 RPL13 RPL13A RPL15 RPL18 RPL18A RPL23 RPL24 RPL27 RPL27A RPL3 RPL31 RPL38 RPL4 RPL5 RPL6 RPL7 RPL7A RPL9 RPLP0 RPN1 RPS11 RPS12 RPS14 RPS18 RPS2 RPS20 RPS23 RPS24 RPS27A RPS3 RPS3A RPS4X RPS4Y1 RPS5 RPS6 RPS7 RPS8 RPS9 RPSA RPSA2 RSRP1 RTN1 S100A11 S100A8 S100A9 S100B SAMD9L SAT1 SCRN1 SEPHS2 SERINC3 SERP1 SLC25A5 SLC25A6 SLC2A3 SLC30A1 SOCS3 SON SRRM2 SRRT SRSF11 STAT1 STK10 STK17B SULF2 SYK SYNGR2 TAGLN2 TAP1 TAP2 TBC1D9 TGFBI THBD TIMP2 TKT TMSB10 TMSB4X TNFAIP2 TNFRSF14 TNFRSF1B TPR TPT1 TRIM22 TRIR TSC22D3 TTC3 TXNIP TYMP UBA52 UBE2J1 VCAN VEZF1 VIM XAF1 YPEL5 ZC3H13 ZFP36L1
